Paper: PMC13669279
Gene lists read by software from the paper's tables and supplementary files (Rummagene). Names were converted to human gene symbols, whatever the organism studied; row order is not kept.

Column: 10571_2026_1779_MOESM2_ESM.pdf-4-TARGET
Genes (7): SOX2, GFAP, RBFOX3, TUBB3, MAP2, GAPDH, NEFM
